Paper: PMC12804750 (part 2 of 2)
Source: Rummagene, which extracts columns of genes from supplementary tables. Genes are given as human symbols even where the study used another organism, and not in the table's order.

Column: 41467_2025_67238_MOESM13_ESM.xlsx-Supplementary_Data_11-Unnamed_4
Genes (153): SEMA3F GRP ECM1 KIR2DS4 M6PR CEACAM1 CA4 OGN FABP2 C1S CFHR5 CD33 CD226 TNFRSF10B CD200R1 TMEM25 MMP12 CELSR2 DXO BTN2A1 AFAP1 HNMT ADAM15 APOE CD109 MET APOF GALNT3 PAM CCS DLK1 PSRC1 THOP1 GCNT1 IL6R TLR1 CXCL9 APOBR NPPB ASRGL1 PILRB APOM CDH6 PTPRB HDGF WARS1 NELL1 LILRA5 PTN CPXM1 ICAM3 CCL22 SLC27A4 FN1 ANGPTL3 VSIG10 PCSK9 TGFB1 ICAM5 AMY2A PKLR CTSH SUSD2 UROD FCGR2B VSNL1 LPA SHMT1 F11 SMPD1 DDR1 AMY2B INPP5D INHBC SERPING1 CD6 SEMA6C SORT1 LRRC37A2 ACP1 FBP1 UBE2L6 COMT VAMP8 IL12B DKKL1 BIN2 CAPG LMOD1 NCAN CHMP1A KIR3DL1 CCN3 FURIN IL2RA CGREF1 SMOC1 HGFAC PDCD6 SPON1 CD300LF ACE BGLAP GLB1 SSC4D FGFR4 PRSS53 NAAA GAS6 CD164L2 IL34 TIMD4 BCAM NCR3LG1 CLEC6A SPINK8 FES PVALB TNFSF12 KYAT1 ENPP5 HLA-DRA MDGA1 FGF5 CNTN2 COL15A1 INHBB ABO SHBG MRC1 LAYN IL7R IL18R1 TACC3 PROCR LY75 MST1 ASGR1 CD5 FCRLB CD7 GIPC2 PER3 TNFSF13 PRSS27 SV2A EVI5 LTBR TSPAN8 AHSG DNPH1 VNN2 TNFRSF6B

Column: 41467_2025_67238_MOESM14_ESM.xlsx-Supplementary_Data12-Unnamed_3
Genes (728): APOE CGREF1 HNMT CD177 CD27 LAYN SPRR3 PLA2G1B TNR DXO LTA SSC4D CAMKK1 TNC GPA33 FNDC1 IL18 SPINK1 GGACT FAM3D PSCA PLA2G10 REG4 INHBC MASP1 TEX101 HBQ1 AMN CTRB1 PDCD6 NPTXR MRC1 CCL3 FCRL6 S100A4 PON1 NECTIN2 ISLR2 SMAD3 ENPP6 CGA IGFBP7 FAM3B RETN FLRT2 LY6D ENPP5 PAEP CLEC7A GRIK2 CABP2 CDKN1A CD300C FGFBP3 PTPRB CEACAM5 FCGR3B MERTK TBC1D17 CPE SERPINA5 ITIH3 ADAMTS15 EFNA1 CXCL16 IDI2 MMP7 CD276 WFIKKN2 LRP11 NCR3LG1 PRG2 PCDH9 ECI2 RNASE4 TNXB ODAM SCARF1 CDH1 CCL15 SAMD9L BCHE CD300E FGL1 SORCS2 GRN ITPA RAB6A FABP9 CA5A VASN MLN PILRA KLB SIRPA TNFRSF11A FUCA1 NFASC CD300A ADAMTSL4 FGA QSOX1 SCN4B PSMG3 IFI30 KLRK1 MIF SORT1 MRI1 CCN2 KLK13 ITGBL1 CPQ CCL23 ADGRE5 HEPH MTHFSD LILRA6 MET CA13 SMOC2 IL19 RNASE3 IL4R SCARF2 IL18R1 CD207 SERPINB8 AHNAK2 CPB1 COCH CD302 COL28A1 UROD IL36R BCAM ANG CD38 NRCAM TCN2 SCARB2 KLK3 GDF15 CD7 SPON2 FXYD5 TRIM58 EPHX2 GFRA2 CNTNAP2 SUSD4 CD40 CPM LTBR C8B SPINK2 APOL1 PGLYRP4 ARG1 TLR1 CD74 CALB1 PROK1 DDAH1 SELL SERPIND1 REG3G PPCDC GASK1A GNPDA1 TREH MUC13 SUSD5 CDCP1 CLEC3B F7 NRP1 DBI TIE1 ENG SMOC1 ERBB3 LRRC37A2 ZBTB16 CDHR5 TMEM132A MCAM OBP2B CTSE PLTP CCL18 FCAR CST5 CST3 VMO1 SPINT1 EDAR STX7 MATN2 LPL GIMAP8 ZP3 GSTP1 BPIFB2 PAM CRHBP CXADR PSG1 IL2RA LTBP3 PLXNB2 CD70 LY75 FCRLB ICAM5 HSPB1 ENTR1 IL3RA CXCL5 BTN3A2 EDDM3B CHL1 TBL1X PAMR1 LDLR TNFRSF19 GPC1 PLA2G2A LCP1 CSTB SHBG TGFBR2 GM2A HSDL2 ITGA2 HLA-E MSLN PINLYP VSIG2 TTR DYNLT1 CCN5 CPVL TF DPEP1 HPGDS TIMP4 STX3 CLEC14A IL10RB PARP1 S100A11 EFHD1 LRRN1 SPARCL1 F11 CTSO OGN DDR1 TREML2 CEACAM21 ADIPOQ IL17F MMP12 SPOCK1 CAPG IGFBPL1 PON2 VIT SPINK4 ULBP2 TFRC IGF1R MSMB NUCB2 APEX1 CTSB GHR APOC1 CD55 TACC3 SIGLEC9 F2 SCGB1A1 KLK4 GPC5 CLEC4M DGCR6 IL6R EDIL3 LGALS8 KHK CXCL6 LILRB4 WFDC12 ALDH3A1 ACVRL1 PI16 EIF2AK2 THTPA SELE KLK7 TNFSF10 KIR2DL2 BLMH PECAM1 LECT2 CLMP PDCD5 VNN1 MMP3 CA6 VSNL1 ABO GRHPR NPTX2 SAT2 SBSN ASGR2 GFRAL AGRN CLEC10A BCL2L11 GLRX PILRB ADAM15 NOTCH2 IGFBP3 LILRB1 CPA1 TSPAN8 CD101 ROBO4 MEP1B PADI4 WFDC1 PGLYRP2 TNFRSF8 ADAM23 CCN4 DIPK2B IFIT3 ADGRD1 IL1R1 CES1 FCER2 RNASE10 CCL16 C1QA ALDH5A1 DCC CTSC CD36 CLEC4A ALPI RARRES2 UMOD SFTPA1 CLEC6A CNTN3 HMCN2 MME SGSH ITGB7 CD300LF PTX3 LTBP2 TNFRSF10A MEGF9 GLO1 SNCG PRTG BTN2A1 LIPF PVALB IL17RB CPXM2 SLAMF7 EXTL1 PM20D1 IL12B IGSF9 C9 ANPEP GSTA3 RBP7 TGOLN2 SH3BP1 TCTN3 DPP7 ASPSCR1 CXCL1 ANGPTL4 CEACAM20 CD244 GDNF ANGPTL3 CRYBB2 CDH6 APP FABP6 CCL17 CNTN5 PDGFA C1orf56 FCRL1 TIMP3 CRELD1 PSAPL1 KDR CTRC B4GAT1 HDGF CTBS CASP1 CD86 SNAP25 MUC2 ARHGAP5 CHI3L1 SERPINA12 COMT RGMA LILRB2 CPA2 THOP1 FCN2 TOR1AIP1 RBP5 CD14 SLC39A5 ACP1 SHMT1 CEACAM16 OSCAR IL1RN CTSD L1CAM ICAM1 RNF149 BPIFA2 KIR2DL3 ASRGL1 RET LRRC25 ITGB6 MPI IFNLR1 SSC5D SERPINA11 MYOC FGFBP2 ARSA TRIM5 BST1 FCGR2A SPARC PTS PBLD FBLN2 AOC3 VSIR DSG3 MGMT DYNLT3 ACE CDA REG1B FASLG LPA AZU1 ANGPT1 PXN CLEC4C ERBB4 HMBS SERPINA3 TNFRSF10C ADA TEK VCAN LRRC38 PTGR1 BOC CLUL1 CD6 LAIR1 SMPDL3A GYS1 CRTAC1 IL16 MIA CX3CL1 ERP44 SMPD1 LGALS9 BRK1 MEP1A IL12RB1 LEFTY2 TYRO3 PYY CRNN VEGFB RBKS CYTL1 CDSN ICAM4 CNTN1 SEMA3G NECTIN4 LEPR CRYGD CHGB THBS2 OSMR GP2 GZMB LRIG1 NT5C PODXL EZR PZP NPTX1 CCL19 TNFRSF10B ADGRE1 ACP6 ART3 C1R CLPS LHPP NXPH3 FLT1 TNN SPON1 IL7R HEG1 SIRPB1 ADAMTS8 FOLR3 CA4 KLK11 PRRT3 NPHS1 HLA-DRA HSBP1 WFIKKN1 TGFBI CAPS CHLSN PLB1 C6orf58 NAPRT CD209 ACHE CRELD2 MELTF RELT SIGLEC8 CEMIP2 SCG3 SIL1 PLA2G15 RNASE6 CBLN4 SERPINI2 SNX15 GALNT2 CCL4 CD200R1 FAS TOP1 SRPX EPPK1 MMP1 GNPDA2 LRPAP1 MANSC4 ADGRE2 FGF2 IL1R2 CLEC12A OXT SLAMF8 PLA2G7 NAP1L4 PRAP1 KITLG SPP1 IL33R BRSK2 EPHA4 ASAH1 ANGPTL7 ENPP7 OPLAH AAMDC GP1BB CD160 CNTN4 CA3 GIP IFNGR2 HLA-A SERPINF2 LILRB5 INHBB SIGLEC1 GBP4 INSL3 NCAM2 TFPI ALPP CELSR2 PIK3IP1 GGT5 LRP1 TGFB1 IL1B HS3ST3B1 RTN4R PCSK7 FAM20A CHGA CRH NELL1 MSR1 ADAM22 ADGRB3 CCL14 IL31RA HAVCR1 LRG1 C2 B3GNT7 NUDT2 CRISP2 DKK1 CPB2 FCRL3 VWC2 TREM2 TLR3 FCGR2B F10 ZFYVE19 CBLIF GZMA ADAM12 ITIH4 F12 CFHR5 MATN3 NCAM1 GIPC3 CPPED1 CLEC4D SIGLEC5 PI3 GC DHRS4L2 APOBR COL4A1 ITGAV WASF1 GAS6 SCARA5 TTF2 LAMB1 GSTT2B PVR QDPR FGFR4 FURIN AGT CDH17 PTPRZ1 CCL25 CEACAM1 DSCAM PCDH17 C7 GPR37 PPP3R1 AXL SPINK5 TFF3 TNFSF11 PTPRM PDCD1LG2 CLEC1A GGH PRR4 ARHGEF5 APOH CCS ENTPD6 CD8A MAN2B2 SCPEP1 EGFR LGALS4 SDC1 LYPD3 VEGFA CD48 DDT LGALS3 PTPRH REG1A CDH15 MOCS2 PRSS27 CD200 MEGF10 CDH5 RNASET2 SFTPA2 ENPP2 ESM1 KIR3DL1 TXNDC15 IL1RAP FRZB ANGPTL1 KYNU GP6

Column: 41467_2025_67238_MOESM15_ESM.xlsx-Supplementary_Data_13-Unnamed_5
Genes (1104): DHRS4L2 CHLSN CCL17 GRIK2 NXPH3 SIGLEC7 AARSD1 PRND C1QA ISLR2 GPHA2 NFKB1 NELL2 PTPRN2 ITGB7 CDH1 IL6ST KLK10 SPINK5 FBLN2 C7 CHGA PAM CTRL IL1R1 F12 CCN2 LACTB2 CCL19 CLEC4A KLRD1 DKK4 LCP1 ADIPOQ NMNAT1 DDT PCDH17 MMP10 CXCL1 HYOU1 ADGRD1 AP1G2 HDGF S100A12 PTPRS RAB44 CCL14 GBP1 ATRAID SEPTIN8 SELPLG EDDM3B NAGPA ENTPD2 CLMP DNER AGXT CCN4 FLT4 GP1BB GM2A FBN2 SNX9 CFH CCL13 HGF CXCL6 CCL15 PRR4 LTBP2 S100A11 IL36R ENO3 ESYT2 SUSD1 PRSS27 EHD3 NPL TNFRSF10B MAN1A2 FABP1 NCAM2 ENPP2 REG1B APOF CLEC1B MSLN HAVCR1 GP2 ITGB6 CSTB GFRA1 PPCDC HSBP1 CEMIP2 PLTP ANGPTL7 VSIG10L IFNGR2 ICAM5 CD28 FABP6 CA12 LTBP3 CRISP2 IL22 CD274 TNFSF14 CR2 EPHA2 KLK11 F3 PTS CD14 VSTM1 NPTX1 GP6 CST3 LCN15 TMEM132A PEPD IGFBP7 LAIR1 LAYN GALNT3 PDCD1LG2 PKD1 DKKL1 LPO GRN VWC2 LEPR FKBP1B FCAMR FLRT2 TFF3 SUSD2 LGALS3BP PTX3 BTN3A2 CST5 PSMD9 GGT1 WNT9A CLEC11A TIMP2 KIT RALB SIAE VEGFA GZMH DNMBP CASP8 VSIR C1QL2 MASP1 IL17RA DDC CD33 HEG1 WASF1 RAB2B CCL5 SERPINB6 ISM1 FST FAM3B ACY3 ADAM12 SPRY2 DUSP29 PODXL2 IL17RB CD300C SELL SAXO6 NRP2 TMEM106A APOM C1RL FOLH1 EGF SERPING1 MAMDC4 FUOM AGT BMP6 CHI3L1 TNFRSF11A MMP3 GHR ACAA1 SERPINA12 PCDHB15 NUDT2 FGFBP2 APOE CLEC6A SPINT1 CLEC4G CCL3 PRTG UMOD KIRREL2 VWA1 FXN RNASE4 ERBB2 SIRPA FCN1 ZFYVE19 CRACR2A IL12RB1 SIGLEC1 IDO1 ADGRE2 GZMA ACAN LGALS1 CD5L CEACAM20 SIGLEC6 MIF DDAH1 MPO PCSK7 LIPF NUCB2 CCN1 NPTXR SPRR3 EPHB6 SPINT2 CCN5 CFHR4 TLR3 COL18A1 NHLRC3 ADM HLA-DRA TNFSF8 SUSD4 CASP3 HMBS CPB2 SMPDL3A ZBP1 DLL1 SHMT1 THBS4 CLEC4C ABO OLFM4 CNTN2 MAMDC2 HSPG2 ART3 CD160 RTN4IP1 CBLN4 NELL1 SFTPD BPIFA2 PKLR CR1 DBH PZP EGFLAM TNFAIP8 CDH5 SPINK8 CCL4 FCAR IL22RA1 LY75 BTN2A1 PCDH12 AHSG KAZALD1 WFDC1 ANXA5 MOG MPI CLSTN2 MUC16 CA1 BCAT1 FIS1 IFNGR1 NECTIN4 CPVL CD5 CAPS KEL LY9 IGF2R CD209 ACVRL1 ICAM1 PTN LYPD3 CCL22 CGREF1 MAD1L1 AGER CSF2RB INSL3 DPP7 CA3 GZMB SCGB3A2 LYZL2 HBZ IL15RA SERPINA5 CD55 SNX2 SIRPB1 OXT GPA33 MCFD2 DSC2 PECAM1 KLK12 TNFRSF10C GUSB MBL2 ADAMTS8 PSME2 SFRP4 MELTF FCGR2A C1QTNF1 PNLIPRP2 TRDMT1 GAS6 TGFB1 LAMA4 TREML2 LILRA2 IL10RB RNASE3 ITGBL1 HSDL2 IL17F MUC13 ECHDC3 DCBLD2 AKR7L HEPH TIGIT OGA PECR ACHE MCEE SIGLEC8 FCGR3B BOLA1 GAL CTSZ ARSB CTRC GPR37 CDHR1 GSTA1 TNXB KLK6 GFRA2 SIGLEC9 HPCAL1 GNLY PAXX GPIHBP1 KIR3DL1 TPP1 PDZK1 ADAM8 CHIT1 PGD MARCO ASAH1 PLA2G10 SDK2 ADH4 TXNDC5 NEXN IL31RA CTHRC1 TACC3 SERPIND1 TLR1 DIPK2B PIK3IP1 PMM2 CDH17 CLEC4D CHRDL2 BLMH NPDC1 COL5A1 LILRB1 MGMT IL18R1 CEACAM16 ATXN3 CA14 FAM20A TXNDC15 DPEP2 SCARA5 CPQ TNFRSF6B OPLAH ADA2 SLC39A14 MDH1 TNFSF10 DCC SWAP70 GPC5 CTSO FAM3D MDGA1 ACADM HGFAC KLK7 ROBO2 EDAR MMP7 DGCR6 CXCL11 KLK14 FADD DSG2 KYNU SLURP1 ALDH5A1 HMCN2 PADI4 TPSAB1 NFASC ARSA FCRLB MFAP5 ANGPTL1 SNX15 SOD3 FCRL5 SV2A CCL23 UXS1 RELT CDNF ALPP NCAN PVALB PLG HS6ST1 MXRA8 ACP1 COL24A1 PI3 FABP5 PTPRB LGMN ERBB4 FRZB DPP6 CD36 LPL TRIM40 RNASET2 CNTN4 ENTPD6 ADGRB3 CLEC4M TYRO3 ADAMTSL4 CDH15 WWP2 TNR CPXM1 PRELP FAS GATD3 CLEC12A BTC CXCL14 SHBG TPSD1 DNM1 SCGB3A1 NRCAM RIGI HSD17B14 TP53I3 TEX101 CSF1 LILRB4 FGR EPPK1 FGF21 CDCP1 ADA FUCA1 ACADSB S100A4 HBQ1 SPARCL1 ITGAV CCL27 CD8A FCRL6 TNFRSF9 GPNMB GFRAL FASLG SCARB2 PAMR1 PDGFRB NOS1 ASAH2 OPTC KLK3 NPTX2 CNDP1 SMOC2 MERTK ROBO1 CDHR5 AIF1L TNFRSF4 ZNRF4 PLA2G2A CLIP2 ARHGAP25 ENTPD5 MMP12 CD1C NAA80 EPHA1 CRIPTO TIMD4 PLA2G15 RSPO1 IGF1R FGL1 AMY2A VAT1 IL36G EZR KLK1 HS3ST3B1 GSTP1 ASGR1 FAM171B LRPAP1 CPA4 SCGB1A1 F13B KLK8 HLA-E NTRK3 LUZP2 PRCP SFRP1 RTBDN A1BG S100A14 PLXNB2 TNFRSF13C PRSS8 ANGPTL4 CD6 NCAM1 NADK EFEMP1 SSC4D PDE5A VNN2 RBKS PM20D1 DXO AMN DRC8 WFIKKN1 LTA4H GMPR LILRA3 CACNB3 APOL1 CCL7 ASPN CD2AP TF OSTN ACRBP AMPD3 EGFL7 CDSN CD300E NCR3LG1 SORD KLK13 CEACAM1 LILRB5 SLAMF6 TCTN3 IDUA SPINT3 PALM2AKAP2 NFATC3 SERPINB8 PTPRK SERPINF2 PTGR1 CCN3 TNFRSF8 HYAL1 VWF SORCS2 COLEC12 ADGRE1 VEGFB EGLN1 CD300LF CALCB LAMB1 GLB1 ITIH5 RNASE1 HSPA1A SCRG1 KIR2DL2 C1S IL17D NT5C ANXA3 SGSH IL20RB MUC2 SEMA7A CANT1 MSR1 PTPRZ1 SOD2 GIPC2 IL32 LRP11 TIMP3 CST6 CD302 DBI SERPINA4 ARG1 PRAP1 HBEGF CEACAM21 PXDNL CSPG4 CAPG SERPINB9 CLEC7A TIE1 KDR F2 FUT8 C8B NCR1 PON2 THY1 GCHFR STX8 TGFBI GALNT10 GSR SMPD1 NT5C3A TNFRSF10A DTD1 RBP1 SERPINA9 PRKAB1 IFIT3 TNFSF13B KLKB1 GIP ANGPTL3 GCNT1 CX3CL1 LY6D TEK GRK5 PNLIP HLA-A STAB2 AHNAK2 KIR2DL3 CFD CLUL1 PARP1 TTF2 TNFRSF19 PGLYRP4 NAGA FETUB LRP1 SH3BP1 PLXDC1 SDC4 DKK1 GDF15 PSME1 B4GAT1 SPON1 CXCL5 TSPAN8 TREH IGSF21 DPEP1 SLITRK6 ZP3 CST7 IL5RA CD207 CD300LG APOA4 EPHX2 CD59 FGF23 CLSTN3 CCL8 TNFSF13 MCAM IFI30 IL1R2 TGOLN2 PAEP CCL16 HEPACAM2 BCAM GGT5 GP1BA CNTN1 HSPB1 NUDT16 ANG IGSF8 PRG3 RTN4R CD244 KLK15 SPOCK1 LILRA6 CTSC MILR1 ITGB2 PRSS2 WFDC12 ZBTB16 C6orf58 DDHD2 PARK7 CLEC10A CRISP3 SERPINA11 CD300A ECM1 TNFRSF13B ADGRE5 GBP4 MEGF9 ENPP6 GRP MMP9 KLRF1 ESM1 CCL18 SMOC1 CD22 GOLM2 KLRK1 MCEMP1 SPINK6 CD72 DNAJC6 LILRA5 RGMB F7 SAT2 VSTM2L GIMAP8 NME3 KIAA0319 FCRL1 PDCD5 RAB6A MEP1A OSCAR JAM2 ODAM SLAMF8 PSMG4 CRELD1 CD38 FABP4 KLK4 C4BPB TGFBR3 ACP5 COL28A1 TNFSF11 BMPER AZU1 PLXDC2 ERN1 PRSS22 DKK3 DPP10 IL4R GSTT2B SCLY LTA TIMM10 EFHD1 ITGAL HSD11B1 SAMD9L OBP2B AREG OGN MMP8 CPXM2 KIR2DS4 ENG MEGF10 SIGLEC5 CREG1 LPA CNPY4 B2M ROR1 CXCL12 PIK3AP1 BCL2L11 PON3 CYB5R2 FABP3 BOC PCDH9 MATN3 CPA1 FGFR4 GDNF CXCL16 APOC1 FCRL3 MTUS1 LRRC25 DNAJC21 REG3A CCL11 ARHGEF5 FGA BRSK2 CA6 RGMA SCARF2 NFATC1 CHL1 FHIT NMI NUMB SERPINA1 CNTN3 CD40 SUSD5 BCHE ABHD14B ITGA6 FCN2 SFTPA2 AXL IGDCC4 PTGDS CD101 CUZD1 MLN FURIN TFPI TFF1 CD86 CDH6 CD163 SPP1 PFKFB2 RARRES1 CRELD2 CD70 MMP1 SPON2 ATP6V1G2 SPINK4 MOCS2 IL19 PLAUR CELA3A FCRL2 CLIC5 GLRX C2 LILRB2 ACYP1 CD83 PGF HMOX2 TRIM5 LXN SBSN LTB ITIH4 PNLIPRP1 SNCG LAIR2 TCN1 EFNA1 ADAMTS16 GHRL SFTPA1 RNASE6 ANGPTL2 APOBR CD177 ICOSLG IGFBPL1 GNPDA1 COQ7 GLO1 IL1RN GALNT2 ROBO4 CD200R1 PON1 PSAP CXADR SELP M6PR BSG IFNLR1 CD200 SCN4B APOA1 CSF1R GBP2 ATRN MAP4K5 NAPRT CTSV FCER2 TNN GPC1 LRRC38 ASRGL1 CA4 CEP112 GNPDA2 NECTIN2 SULT1A1 FGFBP1 CD79B ECHS1 LCAT MRC1 CRIM1 RBP7 CSF2 TAFA5 PKN3 ITGA2 CEACAM5 GSTA3 SPINK2 NRP1 EPHA4 TINAGL1 CCL24 NTF3 EPHB4 IGSF9 NOTCH2 FCGR2B THSD1 YOD1 PILRB TGM2 PLCB2 SERPINA6 ASGR2 VAMP8 BCL2L15 KRT19 JAM3 CD7 APOH CFB F11 NAAA IFNAR1 CDH2 CPE CD109 B4GALT1 LGALS9 PSG1 AFP CA5A IGFBP3 FNDC1 CFHR5 PTH1R ORM1 LHPP SEMA3F SCPEP1 IGHMBP2 SERPINA3 GALNT5 ERBB3 PDCD1 TFRC TNFRSF1B SDC1 RETN ADAM23 PODXL PVR NINJ1 AKR1C4 ITIH3 HRG MYOC POMC INHBB AMY2B HNMT PYDC1 TRIM58 ANGPT2 MSMB DRAXIN NAGK CNTN5 XCL1 SLAMF7 SERPINB1 PALM SORT1 MAN2B2 SMAD3 FABP2 RBP5 VIT TOR1AIP1 PENK COL9A1 EPS8L2 REG1A S100A16 KIR3DL2 ADAMTS13 ENTR1 BMP10 ICAM3 ITGAM TNFSF12 DDR1 QPCT CAT F10 LECT2 LAMP3 CPA2 TMEM25 BPIFB2 IL33R CLEC1A WARS1 MECR CPB1 KHK TNFRSF11B REG4 TMPRSS11D FKBP5 CPM AMIGO2 ANPEP DNPH1 THPO ACE SLAMF1 CTSE DSG3 THBS2

Column: 41467_2025_67238_MOESM16_ESM.xlsx-Supplementary_Data_14-Unnamed_2
Genes (377): SLURP1 VAMP5 ADGRD1 RTBDN ENTR1 CACYBP GLB1 PDIA4 OCLN PROCR SERPINA6 VCAN NELL1 RIGI SOD2 DAPP1 PLXNB2 ENTPD5 NOS1 CHI3L1 CTSH TBC1D17 CDH15 CR1 RELT IL12B TLR4 COL15A1 HPSE PTN ITGA11 TLR1 PACS2 VWA1 DLK1 LMOD1 CSF2RB CHRDL2 PRKAB1 TNFRSF10B PRSS27 DAPK2 ICOSLG APOF MAX SULT1A1 PHACTR2 BOLA1 CD276 IL4R ACRV1 BGLAP DNPH1 QPCT GALNT2 CDH5 VAMP8 COL6A3 TFRC ROBO2 ASPN BST2 VEGFB THOP1 MTHFSD FCRL2 GPNMB TGFB1 PILRA CCL22 ADAM15 FABP2 TNFSF8 FXYD5 CA14 TNFRSF9 PADI2 ZFYVE19 TIE1 WWP2 DKKL1 MMP9 PON2 PLG NMI SPINT2 TACC3 FGR FURIN LPA CD40 GGT1 GCHFR MEGF11 CD22 ARG1 ARHGAP25 ICAM3 CD7 BOC CCL8 SUGP1 FLT4 CD226 CHCHD6 TYRO3 MAP4K5 PADI4 NUMB PPP1R14A CD79B ECM1 ERBB3 CLU PCSK7 ENO3 THBS2 ADAMTSL4 VNN2 REG4 CD58 NFKB1 EPHA2 INHBC INPP5D OGA PROS1 TNFSF12 FCRL1 HDGF CELA3A CD164 MOCS2 SMPD1 LCAT SPON1 TDRKH RPA2 PFKFB2 CLEC6A FGFR4 NID2 UMOD HIP1R KYAT1 EHBP1 HYAL1 EPHX2 WFIKKN2 CAPG CTSE APOH CCN3 LRRC25 OGN VSNL1 OMP PRTFDC1 DPEP2 LPO FGL1 CCN2 EVI5 CD5 VSIG10 GFRA3 CD5L GSTA3 TMEM25 SV2A IL2RA NOTCH2 SEZ6L2 ACYP1 SHBG GFRAL ARHGAP45 NUCB2 NHERF2 PTH1R IL10 PILRB REEP4 SLAMF8 AOC1 TNFSF14 BACC1 C1QTNF1 GNPDA1 ANXA5 NBL1 LTA4H OSCAR CLEC4A PINLYP PAM FBP1 OLR1 ADAMTSL2 NPPB SELPLG PVR DDHD2 GAS6 KRT19 ANGPTL3 INSL4 TMED8 DCTPP1 CEACAM19 EFNA1 LTBP3 VEGFC TNFRSF10C RABEPK NPC2 CAMKK1 SERPING1 B4GAT1 IGFBP3 PSRC1 TREH ICAM4 AAMDC RSPO3 PLAU GSTM4 BCHE CDH6 IL12RB1 RBKS GGT5 WARS1 ANPEP LAYN ASGR1 FCGR2A OMD IL6R DSG3 FN1 CASP8 IGFBP6 COL4A1 PLEKHO1 PGF GPA33 DUSP29 CD2AP IL7R COMT IL18R1 GRN KRT5 LRIG1 POSTN OXT KLRD1 TST ABO PKLR PRSS53 CES2 C6orf58 MST1 CTRC KLK15 FCGR2B RNASET2 CSF3 PRG3 M6PR MANSC4 NECTIN2 MMP12 SH3BP1 CD207 EFEMP1 SPINK8 ITGAV GIPC2 TNFRSF6B ACP1 MUC2 SNED1 CTSF ERBB2 EFHD1 BCAM ITIH4 ADAMTS4 LSP1 F2 C1R TNFSF11 TNFSF13 CD83 IFNGR2 PVALB CNPY4 FES COL24A1 CCS TREML2 CCL21 UROD LAIR2 RALB CLEC10A CELSR2 ANGPTL7 TIMP4 APOBR SDCCAG8 LRRC37A2 MSMB APOC1 FKBP7 CSF2 APOE HYOU1 ITGB7 ERN1 PRSS8 PCSK9 ADM CASP10 ITIH5 GRP TSPAN8 FLT3 NFU1 CD28 GSTP1 FGFR2 PARK7 ASRGL1 CD200R1 TNFRSF8 LTBR SMOC1 LXN CD164L2 LTBP2 SEMA3F PRKG1 SPAG1 SEPTIN8 SAT2 PGD RGMB SSC4D TIMD4 SCGB1A1 GUSB DTX3 ENPP5 LGALS1 ACE ATXN10 TNFRSF14 UBE2L6 TOP2B NAGA NCAN PDCD6 PTPRC CPXM1 ATRAID ITGAL ACAA1 CD160 CCN1 NCR3LG1 SERPINI1 F11 IL34

Column: 41467_2025_67238_MOESM17_ESM.xlsx-Supplementary_Data_15-Unnamed_2
Genes (198): KAZALD1 SEPTIN8 APOC1 SV2A CD40 NCR3LG1 ICAM3 EGFR IL1R1 ABO VAMP8 SEMA6C MSMB MOCS2 CD200R1 IL36R F11 POSTN EVI5 ERI1 CD5 VNN2 FES TNFRSF10B LRRC37A2 CA14 SLC16A1 IFNGR2 DNPH1 ASRGL1 FGFBP3 FURIN FKBP1B SEZ6L2 CGREF1 IL1R2 DLK1 CD160 LRRC25 TIE1 CAPG EFNA1 LXN FCRL1 SPON1 UBE2L6 NCAN ACE MST1 TYRO3 SPINK8 LTBP3 GIPC2 CD164L2 APOBR UROD LMOD1 LPA CTSE KIR2DS4 IL12B PDE5A TNFSF12 VSIG10 TDRKH TIMD4 ENPP5 IGFBP6 CEACAM21 M6PR PTN TGFB1 MET APOA1 ITGAV WARS1 PFKFB2 WFIKKN2 CLEC6A CD226 DKKL1 OGN AMY2A OBP2B LAIR2 RABEPK PDCD6 NUDT2 DTX3 COMT TBC1D17 PRSS27 MAX CD33 SLC27A4 GRP ERBB3 PILRB WWP2 IGHMBP2 RELT MEGF11 CSF2 INHBB KYAT1 SHBG CTSH PRG3 LCN2 ANGPTL7 FCGR2B PSRC1 INHBC ASGR1 MDH1 UMOD CFHR5 FCRL3 NUCB2 AMY2B FBP1 QPCT AOC1 AAMDC ERBB2 FGF5 ACP1 TMEM25 PAM TOP2B IL6R CD109 RNASET2 APOE TLR1 APRT FABP2 CPXM1 SLAMF8 IL7R IL4R SERPING1 TSPAN8 CHMP1A LRIG1 APOF LAYN PROCR PGD GAS6 CD83 SLAMF7 CCS TNFRSF6B PLG TNFRSF8 ANGPTL3 ENTR1 SEMA3F BIN2 ICAM5 THBS2 THOP1 GP1BA C6orf58 NFKB1 FN1 ECM1 IL18R1 IL33R CELSR2 PRSS53 NFU1 NXPH3 ITGA2 GLB1 TNFSF13 LTBP2 CCN3 NPPB PLA2G15 ADAM15 ADM LSP1 FGFR4 PCSK9 MDGA1 ENO3 ATRAID TPSAB1 LTBR TEF MANSC4 NAGA NECTIN2 ZFYVE19 PLXNB2 PSCA

Column: 41467_2025_67238_MOESM18_ESM.xlsx-Supplementary_Data_16-Unnamed_2
Genes (89): ADM TIE1 COL15A1 CLU CD207 GALNT2 ENO3 LTA4H LAIR2 BOLA1 ITGA11 TNFSF12 GGT1 SPON1 MMP12 HYOU1 SPAG1 ROBO2 EFNA1 MSMB HYAL1 TOP2B ASGR1 GIPC2 ADGRD1 INHBC LSP1 ACE VNN2 IGFBP6 NBL1 PSRC1 NPC2 PILRB QPCT ENTR1 OCLN CAMKK1 ENTPD5 CDH6 PFKFB2 TNFSF13 TNFRSF8 COL6A3 ITIH4 OSCAR IFNGR2 CA14 RELT APOE LRIG1 CCN3 TYRO3 CSF3 FURIN ATRAID PROS1 CD40 GSTA3 FGL1 AAMDC NUMB ABO NELL1 BACC1 ADAMTS4 LPA SCGB1A1 NECTIN2 PGF CASP10 TNFRSF6B KRT5 ANGPTL7 APOC1 PILRA UBE2L6 C1R PCSK9 ERN1 ANXA5 VAMP5 EFHD1 LAYN TNFRSF9 TSPAN8 CD164 WARS1 NCAN

Column: 41467_2025_67238_MOESM22_ESM.pdf-5-Proteins
Genes (6): FETUB IL1R2 CA14 CEACAM16 CPM CHI3L1
